Paper: PMC8865800
Gene lists read by software from the paper's tables and supplementary files (Rummagene). Names were converted to human gene symbols, whatever the organism studied; row order is not kept.

Column: sciadv.abm1831.nxml--Unnamed_0
Caption: shared by several clusters, representing tricarboxylic acid cycle (TCA), proteasomal degradation, and RNA processing (**Table 2**)  Annotation of tumor cell clustersC3C4C5C7C9C10C3, C4C3, C11C5, C8C5, C8, C10
Genes (6): C12orf57, C3, C4A, C5, C7, C9
